Paper: PMC10300223
Gene lists read by software from the paper's tables and supplementary files (Rummagene). Names were converted to human gene symbols, whatever the organism studied; row order is not kept.

Column: main.pdf-0-Gene_name
Genes (27): ASPM AURKA BIRC5 BUB1 BUB1B CCNB1 CDC20 CDK1 CENPF CEP55 CKAP2 CXCL1 KIF20A KIF2C KIF4A MCM2 MCM4 MCM7 MELK MKI67 NCAPG NEK2 PRC1 RRM2 TOP2A TPX2 TTK
